Gene lists read by software from the paper's tables and supplementary files (Rummagene). Names were converted to human gene symbols, whatever the organism studied; row order is not kept.

Genes (257): ABHD16B, ACO2, ACTR1A, ADPRH, AGPAT2, APOBEC3G, APOBEC3H, ARFRP1, ARHGAP31, ARL3, ATF4, ATG5, ATP9B, B4GALT7, BANK1, BAZ2B, BLTP1, BUB1, C17orf67, CACNA1I, CARD9, CASP10, CASP8, CBX7, CCR6, CD2, CD226, CD28, CD40, CD58, CDK12, CEBPA, CEBPG, CEP192, CEP43, CEP76, CFAP126, CFLAR, CHST10, CLEC16A, CLMB, COASY, COIL, COX17, COX4I1, CPEB4, CRYZL1, CTDP1, CTLA4, CTSA, CTSZ, CUEDC2, CYTH1, DBN1, DCTN5, DDX41, DENND1B, DESI1, DGKE, DIPK1B, DNAH17, DNAJC5, DNLZ, DOK3, DONSON, DPH5, ECHDC1, EGFL7, ELMO2, ELOVL3, EMC8, ENTR1, ERBB2, EXTL2, F12, FAM193B, FBXL15, FBXL20, FCER1G, FCGR2A, FCGR2B, FCGR2C, FCGR3A, FCGR3B, FLACC1, FYN, GART, GBF1, GHDC, GIN1, GLS, GMEB2, GPATCH1, GPSM1, GRK6, GSDMB, HELZ2, HIC2, HSD17B1, HSPA6, HYCC2, ICOS, IFNAR1, IFNAR2, IFNGR2, IKZF3, IL10RB, INPP5E, IRF1, IRF8, ITSN1, KIF3A, L3MBTL2, LCN10, LGALS3BP, LIME1, LITAF, LMAN2, LRP3, MACIR, MANBA, MAPK1, MED1, MEI1, MGAT3, MIEF1, MIEN1, MLX, MMP9, MPZ, MXD3, NAGLU, NCOA5, NDUFB3, NDUFS2, NFATC1, NFKB1, NFKB2, NOG, NOTCH1, NSD1, ORMDL3, PALB2, PAM, PCIF1, PCP4L1, PDGFB, PDLIM7, PEPD, PGAP3, PHF5A, PLCL1, PLK1, PLTP, PMM1, PMPCA, POGLUT1, POLR3H, POPDC2, PPA2, PPDPF, PPIL2, PPIP5K2, PRDM1, PRDX6, PRELID1, PRKCB, PRR7, PSD, PSMC3IP, PSMD3, PSMG2, PTGFRN, PTK6, PTPN2, PTPRC, PTPRK, RAB24, RAB5C, RAD50, RANGAP1, RETREG3, REV3L, RGS14, RMI2, RNASET2, RNF145, RNF146, RPL3, RPS19BP1, RSL1D1, RSPH3, RTTN, S1PR1, SCPEP1, SDF2L1, SDHC, SEC16A, SEH1L, SFXN2, SLC22A4, SLC22A5, SLC2A4RG, SLC30A7, SLC35H1, SLC39A8, SLC68A1, SNAPC4, SNN, SNU13, SOCS1, SPIRE1, STARD3, STAT1, STAT3, STAT4, STAT5A, STAT5B, STMN3, STRADB, SUFU, SYNGR1, TAGAP, TCAP, TEF, TET2, THEMIS, TIMMDC1, TIMP2, TMED9, TMEM39A, TMEM50B, TNFSF4, TOB2, TPD52L2, TRAF3IP2, TRAK2, TRIM8, TUBB1, TUBG1, TXNDC11, UBE2L3, UBLCP1, UCKL1, USP36, XRCC6, YDJC, YPEL1, ZBTB46, ZC3H7A, ZC3H7B, ZGPAT, ZNF335, ZNF512B, ZNF831, ZSWIM1, ZSWIM3
Column: 13073_2018_558_MOESM2_ESM.xlsx-Table_S5-Unnamed_9

Paper: PMC6020373 (part 3 of 3)
